Paper: PMC12564738
Gene lists read by software from the paper's tables and supplementary files (Rummagene). Names were converted to human gene symbols, whatever the organism studied; row order is not kept.

Column: diseases-13-00323.nxml-Table_3-Genes_Homo_Sapiens
Genes (9): ALKBH5, GAPDH, IGF2BP1, IGFBP1, NSUN4, TET2, TET3, WDR4, YTHDC1
